Paper: PMC2583436
Gene lists read by software from the paper's tables and supplementary files (Rummagene). Names were converted to human gene symbols, whatever the organism studied; row order is not kept.

Column: v1.xml-Table-Unnamed_4
Genes (5): CRYAB, DES, FLNC, LDB3, MYOT
